Paper: PMC11148239
Gene lists read by software from the paper's tables and supplementary files (Rummagene). Names were converted to human gene symbols, whatever the organism studied; row order is not kept.

Column: Table_1.docx-0-Assay
Genes (78): ABL1, ANXA1, AREG, CA9, CCN1, CD160, CD207, CD27, CD48, CD70, CDKN1A, CEACAM1, CEACAM5, CPE, CRNN, CTSV, CXCL13, DLL1, EGF, EPHA2, ERBB2, ERBB3, ERBB4, ESM1, FADD, FASLG, FCRLB, FGFBP1, FLT4, FOLR1, FOLR3, FURIN, GPC1, GPNMB, GZMB, GZMH, HGF, ICOSLG, IFNGR1, IGF1R, IL6, ITGAV, ITGB5, KITLG, KLK11, KLK13, LY9, LYN, LYPD3, MIA, MSLN, NECTIN4, PODXL, PPY, RET, RSPO3, S100A11, S100A4, SCAMP3, SDC1, SEZ6L, SPARC, TCL1A, TFPI2, TGFA, TGFBR2, TLR3, TNFRSF19, TNFRSF4, TNFRSF6B, TNFSF10, TNFSF13, TXLNA, VEGFA, VIM, WFDC2, WIF1, XPNPEP2

Column: Table_1.docx-1-Assay
Genes (46): ABL1, CCN1, CD160, CD27, CD48, CDKN1A, CEACAM1, CXCL13, DLL1, EGF, ERBB3, ESM1, FLT4, FOLR1, FOLR3, FURIN, GPC1, GZMH, HGF, ICOSLG, IFNGR1, ITGB5, KITLG, LY9, LYPD3, MIA, NECTIN4, PPY, RET, RSPO3, S100A4, SCAMP3, SDC1, TCL1A, TFPI2, TGFA, TGFBR2, TLR3, TNFRSF19, TNFRSF4, TNFSF10, TNFSF13, TXLNA, VEGFA, WIF1, XPNPEP2

Column: Table_1.docx-3-Assay
Genes (5): ERBB3, ITGB5, TGFA, TLR3, WIF1
